Paper: PMC5806893
Source: Rummagene, which extracts columns of genes from supplementary tables. Genes are given as human symbols even where the study used another organism, and not in the table's order.

Column: pone.0192659.s002.xlsx-Sheet1-Gene
Caption: Hosts plasma proteins unique to plasma exosomes from patients infected with malaria.List of all the classes of proteins identified by mass spectrometry that do not overlap with the extracellular vesicle proteome from the different databases tested.(XLSX)  Click here for additional data file
Genes (237): ACTN3, ADIPOQ, AFM, AHNAK2, AMBP, APMAP, APOA2, APOA4, APOC1, APOC2, APOC4, APOF, APOL3, APOM, ATRN, ATRNL1, B2M, BCHE, BRD9, BTD, BTF3, C1QA, C1RL, C2, C4BPB, C7, C8A, C8G, CAVIN2, CCDC121, CCDC126, CCDC13, CCL18, CDH5, CEP350, CFD, CFH, CFHR1, CFHR2, CFHR3, CFHR4, CFHR5, CFI, CFP, CHMP4A, CLEC3B, CLTCL1, CNDP1, COG6, COLEC11, COMP, CPB2, CPN1, CPN2, CRISP3, CRP, CRTAC1, CSF1R, CST3, DEFA1, DEFA3, DMXL2, DNHD1, ECM1, EFEMP1, EFNA3, EFNA4, EPB42, EXOC1, F12, F13B, F7, F9, FAT2, FCGR3A, FCGR3B, FCRL5, FETUB, FGL1, FLNC, FREM3, FRMPD1, GAA, GAPDHS, GAR1, GC, GP1BA, GP5, GPLD1, GPR137B, H2BC11, HABP2, HAUS4, HBE1, HBZ, HFE, HPX, HRG, HSPA2, HYI, ICAM2, IGF1, IGF2, IGFALS, IGFBP3, IGFBP4, IGFBP5, IGL, IGLL1, INCENP, INPP5D, INTU, IRF7, ITIH1, KIF13A, KRT18, KRT20, KRT3, KRT31, KRT32, KRT33B, KRT35, KRT36, KRT37, KRT38, KRT6B, KRT71, KRT72, KRT73, KRT74, KRT84, L3MBTL3, LAMA4, LAMC1, LAMP2, LCAT, LILRA3, LIMS2, LIMS3, LPA, LRG1, LTAP1, LUM, LYVE1, MASP2, MBL2, METTL18, MINPP1, MMRN1, MMRN2, MST1, MYH11, MYH14, MYL12A, MYL6B, MYL9, NCAM1, NID1, NRP1, PCDHGC5, PCOLCE, PCYOX1, PF4, PF4V1, PGLYRP1, PGLYRP2, PI16, PLEK, PLGLB1, PLGLB2, PON3, PPBP, PPIP5K1, PRG4, PROC, PROZ, PRSS1, PRSS2, PTGDS, PTGR3, PTPRG, PVR, RAB35, RARRES2, RBM28, RBP4, ROCK2, RRAGA, RRAGB, RSU1, SAA1, SAA2, SELENOP, SELL, SERPINA10, SERPINA2, SERPINA3, SERPINA5, SERPINA6, SERPINF2, SFTPB, SLC2A2, SLC33A2, SLC6A1, SRGN, SSC5D, SUN3, SUZ12, SVEP1, TFR2, TGM4, THAP4, THBS2, THBS3, TIGD7, TM9SF1, TMEM65, TNC, TNN, TNXB, TPM2, TPRX2, TRIM3, TTK, TUBA1A, TUBA1C, TUBA3C, TUBA3E, TUBA4B, TUBA8, TUBAL3, TYMP, VASN, VTCN1, WNK2, XAB2, ZNF648
